Source: Rummagene, which extracts columns of genes from supplementary tables. Genes are given as human symbols even where the study used another organism, and not in the table's order.

Genes (371): GPER1, CXCL2, SPP1, TP53, PPIF, SREBF1, CD44, IL4, CEBPA, NRG1, RIPK2, IL17RA, PTH, STING1, CSF2, MAPK3, MOG, CD244, TYR, TNFSF12, SUMO2, MYB, CTNNB1, PRKCD, RPS6KA5, ADRB3, KITLG, PTPRJ, BRD2, NTRK2, LTF, ETS2, TLR3, MAPK9, EIF2AK2, REL, IL7, FOXC2, HRG, CREBBP, CD40, CHUK, CNTF, EGR1, TNFSF11, JAG1, TET2, RETNLB, EDN1, NR5A2, MAP3K1, ERBB2, PLCE1, LIF, TGM2, MEIS1, EGR2, S100A8, S1PR1, TREM1, BRD4, PAX7, ETV1, TNIP1, AR, SPIB, NFATC2, SYVN1, BMP6, TLR9, RAF1, RXRA, STAT3, IRF8, AMH, SRF, MAPKAPK2, CFB, YBX1, HIF1A, SAA1, C6, MAP3K5, IRAK4, PCYT1A, TYROBP, TWIST1, AREG, MAPK14, SP1, JUN, F7, SPI1, WT1, CSF1, IRF1, PPP3CA, IL18, PLAU, EPAS1, IL21, TICAM1, LTA, TAC1, IL6, NFE2L2, FGF2, PPP1R13L, NOD2, CCR5, RETN, MARK2, TFEB, CD14, IL5, IL1A, C5, POU5F1, MSTN, PRKCE, MAPK11, IL3, ESRRG, IGFBP2, PRKCZ, PPM1A, TMPO, OSM, RET, TBXT, KRT17, MTPN, LTB4R, PRKCA, TP63, IL17F, PTK2, GAB2, FOXL2, GNAQ, TGFB2, MAP2K3, TRPV4, MAPK8, CSF3, PAF1, NCF1, TNNI3, NEDD9, GNRH1, LAMA5, IL11RA, TCF7L2, TBX21, JAK2, CXCL1, STAT5A, FOXO1, ELANE, ITK, NR3C2, ARNT, HGF, IGF2, PTGES3, FGF10, LIMS2, ELK1, CEBPD, PF4, RND3, BTK, VEGFA, TNFSF10, MAP3K14, TNF, IL10, CCN1, CCN2, TAC4, PLAUR, NOS2, WNT1, SMARCA4, TGFBR1, PRKACA, ESR1, SMAD2, VGLL3, NOTCH3, GNAI3, NFKBIA, RLIM, NFKB1, PLG, GIP, TGFB1, MITF, ITGA5, STAT1, CREB1, TLR8, SQSTM1, MED1, BMP7, TRAF3IP2, CSF1R, F3, S100A9, PPARG, PDGFB, TNFRSF1A, BAG1, FLT3LG, SMARCD3, XBP1, SRC, HOXD3, IKBKB, SUMO3, CEBPE, MAPK7, CD40LG, IFNE, THPO, IL17A, SOAT1, MAP3K8, LHCGR, F2RL1, F2R, CAMP, BMP2, PTHLH, GH1, C5AR1, IRF3, SOX4, IL13, FN1, GAST, F2, ATF4, SMAD4, PRKD1, YAP1, IL27, PIK3R1, SCAP, CXCL12, GRP, S1PR2, OLR1, CRH, RGS1, HMGB1, RIGI, MET, IL6R, RELA, TLR2, ANGPT2, MKNK1, GDF2, RAC1, ASXL2, SEMA7A, FOXO3, NFAT5, BTC, TLR4, JUNB, CNR1, HOXC6, AKT1, NCR2, ETS1, IGF1, MIF, EPHB1, STAT5B, ADORA3, EGFR, AGER, CXCL8, NR6A1, ARHGAP21, NFATC1, FGF4, IL15, MAP2K1, CAMK4, FGF7, ERG, FCGR2A, EP300, CTSG, CYP2E1, PTGS2, C3, GNA12, CDX2, IL2, ALB, STAT4, WNT3A, BID, EDNRA, IRF5, PPP2CA, ZC3H14, CD5, TGFB3, IL1B, MBD2, PGR, LEP, SREBF2, HSPD1, SP3, IKBKG, GLI1, APP, CCL2, ALOX12, SAMSN1, AGT, SMAD3, KMT2A, SELPLG, MAP2K4, IRF6, CXCL3, DOCK8, EGF, SMARCB1, TGFA, IL12B, HOXA7, PGF, HNF4A, IFNA2, IGF2BP1, FOS, IFI16, CCL5, ATF2, TRADD, CEBPB, NGF, VIPR1, ECSIT, STAT6, PRL, ALOX15, FGFR1, SHH, CD38, HTT, SMAD1, TLR7, TGFBR2, SASH1, TBK1, PDGFC, IFNG, BMX, MYD88, PLAG1, KLF4, TLR5
Column: 41467_2019_11906_MOESM5_ESM.xls-Sheet0-Supplementary_Data_Upstream_regulators_of_genes_up-regulated_in_tumor_T_cells_compared_to_LN_T_cells
Caption: Dataset 1

Paper: PMC6718618
